Source: Rummagene, which extracts columns of genes from supplementary tables. Genes are given as human symbols even where the study used another organism, and not in the table's order.

Genes (8): CELSR2, CRIPTO, ELF1, KIT, MAP2, PRKCB, RUNX1, TYMS
Column: 1748-717X-7-205.nxml--Gene
Caption: score of ≥8 demonstrates long-term signaling pathway alterations after radiation exposure (Figures 4, 5, **6**)  Genes from downregulated networkCELSR2PRKCBKITMAP2TDGF1ELF1RUNX1TYMS

Paper: PMC3551737
